Source: Rummagene, which extracts columns of genes from supplementary tables. Genes are given as human symbols even where the study used another organism, and not in the table's order.

Genes (349): ABCE1 ABHD18 ACAD9 ACADSB ACAT1 ACOT2 AKAP1 AKAP11 ALDH18A1 ALDH6A1 ALKBH7 ANAPC1 ANLN ANXA11 APRT ARID1B ARIH2 ARMC6 ATF7IP ATP6V1A ATP7A BCAP29 BCOR BRF1 BRIX1 BRPF1 C8orf82 CAND1 CARS2 CBR3 CCDC106 CCT3 CDC23 CDC45 CDK13 CDS2 CEPT1 CHD6 CHD8 CHD9 CLP1 CMPK1 CPNE3 CREBBP CSTF1 CSTF2 CSTF2T CTCF CTPS2 CUL3 CUL4A CUL4B CWF19L1 CXCL6 DCAF1 DCAF6 DDB1 DHTKD1 DHX30 DHX38 DLD DMAC2L DNAH8 DOCK6 DOLPP1 DPH6 DRG2 DTL DUSP23 EHMT2 ERCC4 ERH ETFB FAHD1 FAM120B FAM120C FAN1 FIGNL1 FIRRM FLAD1 FMC1 FNDC3A FOXP4 FOXRED1 GATB GCAT GCLM GFM1 GMCL1 GMPS GPS2 GRPEL1 GSTK1 GTPBP3 H4C1 HADHA HAGH HASPIN HCFC2 HDHD3 HEATR1 HEMK1 HIRIP3 HPS3 HSD11B2 HSD17B10 HSPE1-MOB4 HTATSF1 IDH3A IMPDH2 INTS10 INTS12 INTS4 INTS7 INTS8 IPO5 JMJD1C KDELR2 KDM4A KIDINS220 KIF13A KIF1B KMT2B KPNB1 KPRP LACTB2 LMNA LRPPRC LRRC41 LSM2 MAD1L1 MAP2K4 MARS2 MAZ MBNL1 MCM3 MCM6 MCMBP MCRS1 MDC1 MDN1 MED11 MED23 MED28 METTL3 MKI67 MLF2 MLLT1 MMAA MMAB MMS19 MMUT MRI1 MRM1 MRM2 MROH1 MRPL21 MRPL4 MRPL44 MRPS11 MRPS30 MRPS9 MTERF4 MUTYH NCOA6 NDUFAF7 NEIL2 NELFA NIT2 NMNAT1 NPAT NQO1 NT5DC1 NTHL1 NTPCR NUBPL NUDT16L1 NUMA1 OSGEPL1 P4HB PAFAH1B3 PAPOLG PAPSS1 PARS2 PATJ PDCD11 PDS5B PEDS1 PHC3 PHF14 PHF3 PHF6 PHF8 PIAS1 PIAS3 PITRM1 PLAA PMPCA PMS2 PMVK POLD2 POLDIP3 POLR2C POLR2I PPAN-P2RY11 PPHLN1 PPM1F PPP2CB PPP2R1A PPP4R3A PPP4R3B PPP6R3 PQBP1 PRDX2 PRDX5 PRMT2IP PRORP PSMA4 PSMC3 PSMC6 PSMD3 PSME3 PTCD2 PTMS PTRH1 PUS1 PUSL1 PYROXD2 QRICH1 QRSL1 QTRT2 RAB21 RAB3A RAB3B RAB3D RAB9A RAD54L2 RAD9A RANBP6 RBBP8NL RBM22 RBM28 RBPJ RCC1L RHOA RNASEL RNF41 RNGTT RNPC3 RPA3 RPL12 RPL13A RPL18A RPL21 RPL3 RPL7L1 RPP30 RPS10 RPS16 RPS6KA5 RPUSD4 RSF1 RTCB RUSF1 RUVBL2 SDR39U1 SEC11C SEC24C SENP3 SERPINA2 SETD2 SETDB1 SF3A1 SLC25A20 SLC25A40 SLC35B1 SMAD4 SMARCAD1 SMC1A SMC5 SMNDC1 SMTN SMU1 SNRPB2 SNRPE SNU13 SRSF1 SRSF10 SRSF4 SRSF6 STAG2 STRBP STYK1 SUCLA2 SUCLG2 SUPT16H TAF9 TAF9B TAPT1 TBC1D10B TBCD TCEA1 TEFM TFIP11 THOC5 TIMELESS TMEM131 TMEM147 TMEM161A TMEM168 TMEM43 TMT1A TNPO3 TNRC18 TOMM7 TRIM3 TRIR TRMT13 TRUB1 TXNIP UBA1 UCHL3 UNC45A UTP18 UTP20 VPS52 WDR18 WDR55 WDR70 WDR82 WIZ XBP1 XPOT YY1 ZBED1 ZBTB11 ZBTB33 ZFP91 ZFX ZFYVE1 ZHX1 ZMIZ1 ZNF207 ZNF24 ZNF346 ZNF639 ZNF728 ZNF737 ZNF91
Column: 13100_2021_249_MOESM3_ESM.xlsx-LNCaP-Name
Caption: Additional file 3: Supplemental Table 1. C-BERST Enriched proteins in LNCaP and E006AA-hT cells. Complete list of proteins that were enriched at least 1.5 fold in gRNA 4 and gRNA 7 when compared to the non-targeting control (gRNA NS)

Genes (144): ACSF2 AFF1 AK6 AMMECR1L ANKRD30A ANKRD54 AP2S1 ARF6 ARFRP1 ARHGAP15 B3GALT1 B4GALT7 BATF2 BCAP31 BCL3 CCNC CDC6 CLOCK CNPY3 COPS4 COQ8A COQ8B COX5A CPT1A CRYZ CTHRC1 DACT1 DDX28 DGLUCY DNMT1 DOLK DUSP1 EBP EGR1 EHBP1L1 EIF3CL EIF3I ELOVL2 ENY2 ERCC1 ERP29 ESPL1 FARS2 FRMD5 GATB GINS2 GLS GPR180 GPR75-ASB3 GSDMD HAX1 HM13 HOXA5 HOXA9 HOXB6 HOXB8 HOXB9 HPF1 HYOU1 IFI44L IMP4 IQCN IRAK3 ITGA4 JDP2 JMJD6 LGALS3BP LGMN LONP2 LRPAP1 LRRN4 MAP2K2 MARK3 MEAF6 MED20 MEIS1 MEIS2 MGAT1 MLLT3 MMAA MOB2 MORC4 MRPL14 MRPL28 MRPL41 MVB12A MYO19 NCOA6 NDUFA5 NDUFS2 NEK4 NNT OSBPL11 OSTC PDPK1 PEX3 POGK POGLUT1 POLR2F POLR3B PPP2R3A PSMD12 PTPN13 PTRH2 RAB18 RCOR2 RDH10 RMI2 RNASEH2C ROCK1 RPL5 RPS15 RRAD RRAS2 RTKN SEL1L SELENOT SGPL1 SLC39A7 SPG11 SUCO TAF8 TAPBP THOC3 TMEM109 TNFSF10 TOR3A TPM4 TRMT10C TRMT13 TRMT61B UBE4A UBN2 UBP1 UCHL1 UGT1A6 VPS52 VPS72 WARS1 YME1L1 ZBTB33 ZBTB43 ZNF629 ZYG11B
Column: 13100_2021_249_MOESM3_ESM.xlsx-E006AA-Name

Paper: PMC8381588
